Paper: PMC5775545
Gene lists read by software from the paper's tables and supplementary files (Rummagene). Names were converted to human gene symbols, whatever the organism studied; row order is not kept.

Column: 12864_2018_4452_MOESM3_ESM.docx-0-Gene
Caption: 27 regions suggesting either population expansion or positive selection but positive (≥ 2.06) for 4**3**  Genes with regions deviating from neutrality. (DOCX 17 kb)
Genes (26): AQP4, BCAP29, BMPR1A, C1R, CD247, CDC37L1, CFH, DAPK1, IPO11, KLRF1, LCK, LRRC70, LRRFIP2, OIT3, OTULIN, PLEKHA1, RAB17, RIPK2, RPS6KA3, SBNO1, SEC61A1, SIN3A, TMEM125, TRAF6, VAV3, ZBP1
